Paper: PMC4328144
Source: Rummagene, which extracts columns of genes from supplementary tables. Genes are given as human symbols even where the study used another organism, and not in the table's order.

Column: ijc0136-1351-sd3.xlsx-SI_Table_2-Unnamed_1; ijc0136-1351.nxml--Unnamed_1
Caption: 1 or 2 of the study were included in this analysis (see Supporting Information **Table 1**)  Supplementary Tables
Genes (17): SLC45A2, IRF4, TYRP1, OCA2, CDKN2A, PLA2G6, MX2, TYR, MC1R, TERT, ASIP, FTO, CCND1, PARP1, CASP8, ATM, ARNT

Column: ijc0136-1351-sd3.xlsx-SI_Table_3-Unnamed_3
Caption: 1 or 2 of the study were included in this analysis (see Supporting Information **Table 1**)  Supplementary Tables
Genes (13): CTSS, TYR, MX2, CASP8, PARP1, ARNT, FLACC1, FTO, C11orf65, NOX4, ATM, NPAT, SLC45A2

Column: ijc0136-1351.nxml--Unnamed_3
Caption: Hyperlasso gave a variety of models for the ASIP gene (Table **2**)  SNPs selected in models for the regions showing evidence for multiple independent associationsMapped geneTERTintergenicCLPTM1LMTAPCDKN2ACDKN2B-AS1RALY
Genes (5): CDKN2A, TERT, MTAP, CLPTM1L, RALY
